Paper: PMC9330572
Source: Rummagene, which extracts columns of genes from supplementary tables. Genes are given as human symbols even where the study used another organism, and not in the table's order.

Column: Table_2.XLSX-Table_S2-hgnc_symbol
Caption: 1,25(OH)2D3 and EtOH-treated samples at each time point) were considered as vitamin D targets (**Supplementary Table 2**)  Click here for additional data file
Genes (553): ABCA6, ABCB4, ABCC3, ACP3, ACP5, ACTB, ACVR1B, ACVRL1, ADA, ADAMTS1, ADAMTS14, ADAMTSL4, ADAP2, ADGRE1, ADGRE3, ADGRG3, ADM, AGPAT4, AGRN, AHRR, ALCAM, ALDH1L2, ALOX5, ALPK1, AMZ1, ANKRD22, ANPEP, ANXA2, APBB3, AQP9, ARHGAP20, ARHGAP22, ARHGAP31, ARHGEF40, ARPIN, ARSB, ASAP2, ASCL2, ASGR2, ASRGL1, ATF5, ATP1B1, ATP6V1B2, ATP8B4, BAHCC1, BASP1, BCAT1, BMAL2, BMP6, BTBD19, C19orf38, C2, C2CD2, CA2, CALHM6, CAMK1, CAMP, CAPG, CARD9, CASP5, CASS4, CCDC149, CCL2, CCL22, CCL24, CCL7, CCR2, CD14, CD163, CD180, CD209, CD276, CD300E, CD302, CD36, CD4, CD74, CD80, CD93, CDC42EP1, CDC42EP2, CDH26, CDKN1A, CDKN2B, CEACAM19, CELSR1, CEMIP, CENPF, CFAP46, CFP, CHI3L1, CHST2, CIITA, CLCN4, CLEC10A, CLEC4A, CLEC4E, CLEC6A, CLIC2, CLIC4, CLMN, CNR1, COL7A1, CP, CPAMD8, CPED1, CPNE7, CPVL, CREB5, CRIM1, CRISPLD2, CSF1, CSF2RA, CSF2RB, CSF3R, CST3, CTNND1, CTSH, CTSL, CTSS, CTTNBP2NL, CX3CR1, CXCL10, CXCL5, CXCL9, CXCR1, CXCR3, CYB561A3, CYBB, CYFIP1, CYP1A1, CYP24A1, CYP27A1, CYRIA, DAGLA, DAPK1, DAPP1, DCLRE1B, DHRS9, DIPK1B, DKK3, DLEU7, DNAH17, DOCK4, DPF3, DPP4, DPYSL2, DPYSL3, DSE, DUSP3, DUSP4, DUSP5, DYSF, EBI3, EDN1, EFHC2, EFL1, EHF, ELL2, ELOVL7, EMILIN2, EMP3, ENPP2, ENTPD7, EPHA1, EPHB2, EPHX1, ESPL1, ETV5, ETV7, FAM186B, FBLN7, FBP1, FBXO6, FCER2, FCGR1A, FCGR2A, FCN1, FES, FEZ1, FFAR2, FGD2, FGD4, FGL2, FILIP1L, FLVCR2, FN1, FOSL2, FOXRED2, FPR1, FPR2, FPR3, FRY, FSCN1, FTH1, FUCA1, FXYD6, FZD1, G0S2, GAL3ST4, GAPT, GASK1B, GBP1, GCA, GJB2, GNA15, GNB4, GP1BA, GPAT3, GPC2, GPNMB, GPR141, GPR157, GPR162, GPR35, GPX3, GRK3, GRN, GSN, H1-0, HBEGF, HCAR2, HCAR3, HCK, HDAC9, HK2, HLA-DMA, HLA-DMB, HLA-DPA1, HLA-DPB1, HLA-DQA1, HLA-DQB1, HLA-DQB2, HLA-DRA, HLA-DRB1, HLA-DRB5, HLX, HOMER3, HPSE, HRH2, HSPA1A, HSPB1, HTRA1, ICAM1, ICOSLG, IDO1, IER3, IFITM3, IFNGR1, IFNGR2, IGFN1, IGSF6, IL13RA1, IL18, IL18BP, IL1R2, IL4I1, IMPDH1, IQSEC2, IRAK3, ITGA11, ITGAE, ITGAX, ITGB2, ITGB5, ITGB8, JAG2, JAK2, JDP2, JUP, KCNE5, KCNJ15, KCNJ2, KCNMA1, KCNMB1, KLF4, KLHDC8B, KMO, KNDC1, KYNU, LACC1, LAMA2, LAMB3, LAMC1, LAMP3, LAP3, LDLRAD3, LGALS1, LGALS2, LGALS3, LGMN, LILRA5, LILRA6, LILRB2, LILRB3, LILRB4, LMNA, LMO2, LMTK1, LOXHD1, LOXL3, LPAR1, LPL, LRP12, LRRC3, LRRC32, LRRK2, LST1, LTBP2, LTBR, MAFF, MAMLD1, MAPK13, MARCHF1, MARCKS, MARCKSL1, MB21D2, MCEMP1, MCTP1, MEFV, MERTK, MET, MILR1, MINDY4, MMP14, MMP19, MMP25, MMP9, MN1, MNDA, MPEG1, MRAS, MRC1, MRC2, MS4A4A, MS4A6A, MS4A7, MSR1, MYCL, MYO1E, MYO7A, N4BP3, NAGK, NAIP, NAMPT, NAV2, NCR3LG1, NEBL, NECTIN2, NEURL1, NFAM1, NFE2L3, NFXL1, NID1, NKD1, NLN, NLRP12, NRP1, NT5DC2, NXPH4, OLFM1, OLIG1, OLR1, OSM, P2RX7, P2RY1, PADI2, PAK1, PALD1, PAPSS2, PARM1, PDCD1LG2, PDGFC, PDLIM4, PDLIM7, PDPN, PEA15, PEAK3, PFKFB3, PFKFB4, PIR, PLA2G4C, PLA2G7, PLAGL1, PLBD1, PLEKHG3, PLXNC1, PLXND1, PMEPA1, PMFBP1, PMP22, PNPLA1, POU2F2, PPARG, PPARGC1B, PPIF, PPP1R14B, PPT1, PRAM1, PRCP, PRDX1, PRKCD, PRR11, PSTPIP2, PTAFR, PTGIR, PTGS1, PTGS2, PTMS, PTPRF, PTX3, PVR, RAB20, RAB24, RAB31, RAB32, RAB39A, RAB7B, RADIL, RAPH1, RASA4, RASA4B, RASAL1, RASGRP4, RASSF4, RGCC, RGL1, RGS12, RGS16, RHOQ, RHOU, RIN2, RNF144B, RNF19B, RORB, RRAS, RTN1, RTN2, S100A12, S100A4, S100A6, S100A8, S100A9, S1PR3, SALL4, SARDH, SASH1, SAT1, SCARF1, SCIMP, SDC4, SECTM1, SEMA3C, SEMA4A, SEMA6B, SERPINA1, SERPINB2, SERPINE1, SERPINF1, SERPING1, SGK1, SGPP2, SH3PXD2B, SIAH3, SIGLEC10, SIGLEC14, SLAMF7, SLAMF8, SLC11A1, SLC1A5, SLC24A3, SLC24A4, SLC2A6, SLC31A1, SLC37A2, SLC43A2, SLC6A12, SLC7A8, SLC8A1, SLCO2B1, SMARCD3, SMCO4, SMIM3, SMPDL3A, SOCS3, SOD2, SOWAHC, SPACA6, SPP1, SPRED1, SRA1, SRGN, ST3GAL6, STAB1, STAG3, STARD8, STAT1, STEAP4, STRIP2, SULF2, SYT17, TASL, TFEC, TGFBI, TGM2, THBD, THBS1, THBS2, THEMIS2, TICAM2, TIFAB, TLR2, TLR7, TLR8, TM6SF1, TMEM121B, TMEM138, TMEM176A, TMEM176B, TNC, TNFAIP6, TNFRSF18, TNFRSF21, TNFRSF4, TNFRSF8, TNFRSF9, TNFSF13, TNS1, TPM1, TPST1, TREM1, TREML4, TRIM36, TRPM2, TRPM4, TSPAN3, TSPAN33, TTYH2, TXLNB, TXN, TYMP, UACA, UBASH3B, VCAN, VENTX, VSIG4, WARS1, WNT5B, ZBTB46, ZNF366, ZNF467, ZNF704, ZNF710

Column: Table_2.XLSX-Table_S2-ensembl_gene_id
Caption: 1,25(OH)2D3 and EtOH-treated samples at each time point) were considered as vitamin D targets (**Supplementary Table 2**)  Click here for additional data file
Genes (552): ABCA6, ABCB4, ABCC3, ACP3, ACP5, ACTB, ACVR1B, ACVRL1, ADA, ADAMTS1, ADAMTS14, ADAMTSL4, ADAP2, ADGRE1, ADGRE3, ADGRG3, ADM, AGPAT4, AGRN, AHRR, ALCAM, ALDH1L2, ALOX5, ALPK1, AMZ1, ANKRD22, ANPEP, ANXA2, APBB3, AQP9, ARHGAP20, ARHGAP22, ARHGAP31, ARHGEF40, ARPIN, ARSB, ASAP2, ASCL2, ASGR2, ASRGL1, ATF5, ATP1B1, ATP6V1B2, ATP8B4, BAHCC1, BASP1, BCAT1, BMAL2, BMP6, BTBD19, C19orf38, C2, C2CD2, CA2, CALHM6, CAMK1, CAMP, CAPG, CARD9, CASP5, CASS4, CCDC149, CCL2, CCL22, CCL24, CCL7, CCR2, CD14, CD163, CD180, CD209, CD276, CD300E, CD302, CD36, CD4, CD74, CD80, CD93, CDC42EP1, CDC42EP2, CDH26, CDKN1A, CDKN2B, CEACAM19, CELSR1, CEMIP, CENPF, CFAP46, CFP, CHI3L1, CHST2, CIITA, CLCN4, CLEC10A, CLEC4A, CLEC4E, CLEC6A, CLIC2, CLIC4, CLMN, CNR1, COL7A1, CP, CPAMD8, CPED1, CPNE7, CPVL, CREB5, CRIM1, CRISPLD2, CSF1, CSF2RA, CSF2RB, CSF3R, CST3, CTNND1, CTSH, CTSL, CTSS, CTTNBP2NL, CX3CR1, CXCL10, CXCL5, CXCL9, CXCR1, CXCR3, CYB561A3, CYBB, CYFIP1, CYP1A1, CYP24A1, CYP27A1, CYRIA, DAGLA, DAPK1, DAPP1, DCLRE1B, DHRS9, DIPK1B, DKK3, DLEU7, DNAH17, DOCK4, DPF3, DPP4, DPYSL2, DPYSL3, DSE, DUSP3, DUSP4, DUSP5, DYSF, EBI3, EDN1, EFHC2, EFL1, EHF, ELL2, ELOVL7, EMILIN2, EMP3, ENPP2, ENTPD7, EPHA1, EPHB2, EPHX1, ESPL1, ETV5, ETV7, FAM186B, FBLN7, FBP1, FBXO6, FCER2, FCGR1A, FCGR2A, FCN1, FES, FEZ1, FFAR2, FGD2, FGD4, FGL2, FILIP1L, FLVCR2, FN1, FOSL2, FOXRED2, FPR1, FPR2, FPR3, FRY, FSCN1, FTH1, FUCA1, FXYD6, FZD1, G0S2, GAL3ST4, GAPT, GASK1B, GBP1, GCA, GJB2, GNA15, GNB4, GP1BA, GPAT3, GPC2, GPNMB, GPR141, GPR157, GPR162, GPR35, GPX3, GRK3, GRN, GSN, H1-0, HBEGF, HCAR2, HCAR3, HCK, HDAC9, HK2, HLA-DMA, HLA-DMB, HLA-DPA1, HLA-DPB1, HLA-DQA1, HLA-DQB1, HLA-DQB2, HLA-DRA, HLA-DRB1, HLA-DRB5, HLX, HOMER3, HPSE, HRH2, HSPA1A, HSPB1, HTRA1, ICAM1, ICOSLG, IDO1, IER3, IFITM3, IFNGR1, IFNGR2, IGFN1, IGSF6, IL13RA1, IL18, IL18BP, IL1R2, IL4I1, IMPDH1, IQSEC2, IRAK3, ITGA11, ITGAE, ITGAX, ITGB2, ITGB5, ITGB8, JAG2, JAK2, JDP2, JUP, KCNE5, KCNJ15, KCNJ2, KCNMA1, KCNMB1, KLF4, KLHDC8B, KMO, KNDC1, KYNU, LACC1, LAMA2, LAMB3, LAMC1, LAMP3, LAP3, LDLRAD3, LGALS1, LGALS2, LGALS3, LGMN, LILRA5, LILRA6, LILRB2, LILRB3, LILRB4, LMNA, LMO2, LMTK1, LOXHD1, LOXL3, LPAR1, LPL, LRP12, LRRC3, LRRC32, LRRK2, LST1, LTBP2, LTBR, MAFF, MAMLD1, MAPK13, MARCHF1, MARCKS, MARCKSL1, MB21D2, MCEMP1, MCTP1, MEFV, MERTK, MET, MILR1, MINDY4, MMP14, MMP19, MMP25, MMP9, MN1, MNDA, MPEG1, MRAS, MRC1, MRC2, MS4A4A, MS4A6A, MS4A7, MSR1, MYCL, MYO1E, MYO7A, N4BP3, NAGK, NAIP, NAMPT, NAV2, NCR3LG1, NEBL, NECTIN2, NEURL1, NFAM1, NFE2L3, NFXL1, NID1, NKD1, NLN, NLRP12, NRP1, NT5DC2, NXPH4, OLFM1, OLIG1, OLR1, OSM, P2RX7, P2RY1, PADI2, PAK1, PALD1, PAPSS2, PARM1, PDCD1LG2, PDGFC, PDLIM4, PDLIM7, PDPN, PEA15, PEAK3, PFKFB3, PFKFB4, PIR, PLA2G4C, PLA2G7, PLAGL1, PLBD1, PLEKHG3, PLXNC1, PLXND1, PMEPA1, PMFBP1, PMP22, PNPLA1, POU2F2, PPARG, PPARGC1B, PPIF, PPP1R14B, PPT1, PRAM1, PRCP, PRDX1, PRKCD, PRR11, PSTPIP2, PTAFR, PTGIR, PTGS1, PTGS2, PTMS, PTPRF, PTX3, PVR, RAB20, RAB24, RAB31, RAB32, RAB39A, RAB7B, RADIL, RAPH1, RASA4, RASA4B, RASAL1, RASGRP4, RASSF4, RGCC, RGL1, RGS12, RGS16, RHOQ, RHOU, RIN2, RNF144B, RNF19B, RORB, RRAS, RTN1, RTN2, S100A12, S100A4, S100A6, S100A8, S100A9, S1PR3, SALL4, SARDH, SASH1, SAT1, SCARF1, SCIMP, SDC4, SECTM1, SEMA3C, SEMA4A, SEMA6B, SERPINA1, SERPINB2, SERPINE1, SERPINF1, SERPING1, SGK1, SGPP2, SH3PXD2B, SIAH3, SIGLEC10, SIGLEC14, SLAMF7, SLAMF8, SLC11A1, SLC1A5, SLC24A3, SLC24A4, SLC2A6, SLC31A1, SLC37A2, SLC43A2, SLC6A12, SLC7A8, SLC8A1, SLCO2B1, SMARCD3, SMCO4, SMIM3, SMPDL3A, SOCS3, SOWAHC, SPACA6, SPP1, SPRED1, SRA1, SRGN, ST3GAL6, STAB1, STAG3, STARD8, STAT1, STEAP4, STRIP2, SULF2, SYT17, TASL, TFEC, TGFBI, TGM2, THBD, THBS1, THBS2, THEMIS2, TICAM2, TIFAB, TLR2, TLR7, TLR8, TM6SF1, TMEM121B, TMEM138, TMEM176A, TMEM176B, TNC, TNFAIP6, TNFRSF18, TNFRSF21, TNFRSF4, TNFRSF8, TNFRSF9, TNFSF13, TNS1, TPM1, TPST1, TREM1, TREML4, TRIM36, TRPM2, TRPM4, TSPAN3, TSPAN33, TTYH2, TXLNB, TXN, TYMP, UACA, UBASH3B, VCAN, VENTX, VSIG4, WARS1, WNT5B, ZBTB46, ZNF366, ZNF467, ZNF704, ZNF710
